Source: Rummagene, which extracts columns of genes from supplementary tables. Genes are given as human symbols even where the study used another organism, and not in the table's order.

Genes (5): DPF2, IL4R, ITGAL, KATNIP, MUS81
Column: AGE-56-0-s002.docx-0-Gene

Paper: PMC12301288
